Paper: PMC9690569
Gene lists read by software from the paper's tables and supplementary files (Rummagene). Names were converted to human gene symbols, whatever the organism studied; row order is not kept.

Column: genes-13-02168.nxml--Marker
Caption: Figure 2. The classification of these 61 common DEGs in ferroptosis is shown in **Table 1**  Classification of these 61 common DEGsJUNCD44ZFP36CDKN1AFHLAMP2RB1STAT3MUC1NF2PMLARNTLAKR1C1CISD1AKR1C3
Genes (25): AGPAT3 ALOX5 ATF3 ATF4 CXCL2 DUSP1 EIF2AK4 EIF2S1 ELAVL1 HIC1 HMGB1 HSPB1 IL6 KLHL24 KRAS MAFG MAPK1 PTGS2 RIPK1 SESN2 SLC2A8 SLC7A11 TFRC VEGFA ZNF419

Column: genes-13-02168.nxml--Driver
Caption: Figure 2. The classification of these 61 common DEGs in ferroptosis is shown in **Table 1**  Classification of these 61 common DEGsJUNCD44ZFP36CDKN1AFHLAMP2RB1STAT3MUC1NF2PMLARNTLAKR1C1CISD1AKR1C3
Genes (20): ALOX15B ATG16L1 ATG4D ATG7 BACH1 DNAJB6 EGFR FBXW7 FLT3 GOT1 KEAP1 LONP1 MAPK8 PIK3CA SIRT1 SLC1A5 TGFBR1 TLR4 TP53 WIPI1

Column: genes-13-02168.nxml--Suppressor
Caption: Figure 2. The classification of these 61 common DEGs in ferroptosis is shown in **Table 1**  Classification of these 61 common DEGsJUNCD44ZFP36CDKN1AFHLAMP2RB1STAT3MUC1NF2PMLARNTLAKR1C1CISD1AKR1C3
Genes (15): AKR1C1 AKR1C3 BMAL1 CD44 CDKN1A CISD1 FH JUN LAMP2 MUC1 NF2 PML RB1 STAT3 ZFP36
